Source: Rummagene, which extracts columns of genes from supplementary tables. Genes are given as human symbols even where the study used another organism, and not in the table's order.

Genes (17): AKT1, BCL2, CASP3, EGF, EGFR, FOS, IL6, JUN, MAPK1, MAPK8, MMP9, MYC, PTGS2, TGFB1, TNF, TP53, VEGFA
Column: 12906_2019_Article_2580.nxml--Gene_symbol
Caption: (PPI) network of those 77 targets were later established. There were 77 nodes and **1**  Information on 17 hub targetsTP53JUNAKT1IL6TNFVEGFAEGFRCASP3MAPK1BCL2MAPK8PTGS2EGFMYCMMP9FOSTGFB1

Paper: PMC6611005
